Source: Rummagene, which extracts columns of genes from supplementary tables. Genes are given as human symbols even where the study used another organism, and not in the table's order.

Genes (6): CRP, IL10, IL11, IL1B, IL4, IL6
Column: e2019.00027.nxml--Unnamed_0
Caption: **Table 4**  Overall Acute Phase Protein Levels in Postoperative Patients Undergoing Laparoscopic and Open CholecystectomyLaparoscopicPro-inflammatoryIL-1IL-6IL-8IL-12CRPAnti-inflammatoryIL-4IL-10IL-11

Paper: PMC6596445
